Gene lists read by software from the paper's tables and supplementary files (Rummagene). Names were converted to human gene symbols, whatever the organism studied; row order is not kept.

Genes (10): STAMBP, USP10, USP13, USP15, USP20, USP22, USP30, USP33, USP35, USP36
Column: cells-04-00596.nxml--Deubiquitinase
Caption: Work in recent years has uncovered the important role of deubiquitinases in this context (**Table 1**)  List of deubiquitinating enzymes involved in autophagy. An overview of the involvement of deubiquitinases in autophagy. Listed are the names (deubiquitinase), enzymatic sub-family (DUB-type), intracellular localization (localization), their role in certain parts of the autophagy-pathways (involvement in autophagy), the known autophagy-relevant target (autophagy-related target), their general effect on the progression of autophagy (effect), the general type of disease they are associated with (disease-type), known specific inhibitors (inhibitors), as well as important citations (references)A20 (TNFAIP3)AMSHSseLUCH-L1USP8 (UBPY)USP10USP13USP15USP20USP22USP30USP33USP35USP36

Paper: PMC4695848
